Gene lists read by software from the paper's tables and supplementary files (Rummagene). Names were converted to human gene symbols, whatever the organism studied; row order is not kept.

Genes (6): C2, C3, C4A, C5, C6, C7
Column: 10198_2023_Article_1667.nxml-Table_1-Child_health_states

Paper: PMC11442559
